Paper: PMC8047149
Gene lists read by software from the paper's tables and supplementary files (Rummagene). Names were converted to human gene symbols, whatever the organism studied; row order is not kept.

Column: Table_1.XLSX-Sheet1-Gene
Caption: = 165, which were composed of 962 down- and 775 up-regulated genes listed in **Supplementary Table 1**  One thousand seven hundred and thirty-seven abnormally expressed genes in pancreatic cancer  Click here for additional data file
Genes (1346): ST6GALNAC1, BIK, TFF2, FAAP20, SH3KBP1, SRPX2, FLRT2, CST1, NMU, CST7, FAM193B, PLPP5, LGALS1, TWSG1, FBXL8, PABPC1L, MRPL23, CNPY2, PTPRH, PSMA2, EIF3F, LY96, S100A2, PEA15, NPC1L1, TM4SF4, LGALS4, MTERF4, CLDN10, IGFBP2, P2RX1, PTAFR, SERPINI2, NAIP, ACSL5, APLP1, EGF, CELA3A, RPL23, CDKN2B, KRT23, NPAS2, ARPIN-AP3S2, MTHFS, ANPEP, NTM, ISLR, AZGP1, LGALS3, BST2, CELA2A, TXNL4A, CYP27A1, CCL5, KCTD12, PMEPA1, DPH7, DMPK, PDPN, JMJD7, CMTM6, KCNN4, TMSB4X, CELA2B, PRRX2, MGLL, BCL2A1, INHBA, BGN, NBPF14, NOMO1, RTEL1, PRDX5, PIGP, LMO3, RGS10, NDRG2, DCAF8, TMEM92, COL14A1, STK38, ANXA10, SLC30A2, RGPD5, PLAUR, ARL6IP4, HDAC10, STRADA, CAPN8, METTL22, C1QTNF5, N4BP2L2, STXBP2, PTF1A, SAMD9, VASP, MYEF2, RALA, ITGB4, EMC6, CCN2, KLF15, TNS4, SEL1L, RPL38, GTF2IRD2, RPL17, EDRF1, QTRT1, SACK1E, OLFML2B, CD14, HK2, RPS7, PPARG, HTRA3, ERP27, SDHC, TXNL1, VNN1, SEC16B, CCN4, AS3MT, PHYHD1, TM7SF2, FOSL1, ARL4C, HEPH, TPX2, RNASE4, NDUFA11, CCL14, NPIPA9, SDR16C5, NUCB2, CCL20, EPN1, SH3GLB2, CDC42EP5, REG3G, EIF3M, GTF2H4, MRPS24, TECPR1, RNASE6, U2AF1L4, CFC1, SLC25A3, DMBT1, WNK2, PHC1, SLC44A4, LY6E, GOLGA8N, LIF, AASS, ITGA11, SEC11C, CXCL16, AGAP9, LOC102724023, PLEC, HAUS7, MMP9, ONECUT1, TMED6, HSD17B4, RPL37A, TM9SF1, CBS, GBP3, TSPOAP1, ARL14, SMIM24, GSTA2, BAIAP2L2, SYT11, CYP2E1, ATP1B1, GSTM2, MTG1, S100A14, SLC16A4, ADAMTS2, NPHP3, LRRC37A2, PSAP, POLR2J3, RAB31, AHNAK, COL11A1, HLA-DPA1, CXCL5, SGPP2, ZNF410, TGM2, HOXB7, DGCR6, EFNB1, ZC3H14, CDCP1, EDNRA, LOC102724594, CXCL12, CYP2S1, IFIT3, AFMID, PPP1R14D, BNIP3, ECE2, PTGIS, CD2, APOE, AHNAK2, REG1B, OSTF1, TBCD, TMED3, AOC1, CRACR2B, SERPINH1, EVI2B, BCAS1, U2AF1, WDR13, GAMT, INAFM2, SULT1A3, RAP2B, YWHAG, ENOSF1, AP1G2, CUZD1, RFTN1, MSTO1, LAPTM5, RIC3, WDR27, F11, SPSB4, DDT, CA4, SERTAD1, C19orf33, TAF1D, AGAP4, MRC1, KLC1, SERF2, MAN2A2, THY1, WNT2, KLK10, CEP55, SERPINA1, SARDH, TPD52L1, SFRP2, XBP1, RARRES1, PPP2R2D, NPIPB12, SRGN, SCTR, SELL, CAVIN1, EPSTI1, PPDPF, ENKD1, ZFPL1, FAM219B, CPA2, SLC22A31, FMOD, TM4SF5, FDCSP, RPS10, CPT1B, GTF2H2C, B3GALNT2, TMEM158, MATR3, RPL13, AREG, LRRC8A, ABHD16A, KCNJ16, CAMK2N1, RTP4, SETD6, CLRN3, SARS2, MIA2, MYADM, OBSL1, TUT4, HLA-DPB1, STARD10, ADAM12, DYRK4, PPP1R14C, SREK1, SYT13, GMNN, SKIL, DTNA, CD79A, IZUMO4, ELAPOR1, C5, SHC2, SPINK1, IRF9, RPS27L, C1QA, CST2, SERPINB5, STXBP6, LTB, FUNDC2, CYP1B1, CADPS, MUC3A, CDH3, CEMIP, PHLDB1, HLA-DRA, PRXL2B, CDK10, TNFRSF1B, LAMA3, H3-3A, CEP95, CAMTA1, UPF3A, STK25, FXYD2, GJB3, APOBEC3C, DDX39B, GOLM1, APBB3, HBA1, CTRB1, ZFP36, AQP12A, BOLA2B, IL1RN, MATN3, HLA-DQB2, IGLL5, HOOK2, RNF19B, EGR2, CHRD, CTHRC1, TTC7B, DPH1, CMC2, TAF10, SLC16A1, CXCL8, IFT20, COMP, SPON1, B4GALNT3, TNFRSF11B, BACC1, SRSF11, NPIPB5, MT-ND6, SPDEF, ADAM19, PAIP2B, TIMP3, PAN2, EZR, PYGB, MMP14, PHGDH, BCKDHA, DTWD1, TRIM50, CCNL1, CDC20, PSMD9, BASP1, DHRS9, RPS29, FGFBP1, ARF6, AHR, MCF2L, EIF4A1, KLK1, MET, COQ10A, FAM221A, MAN2C1, PIGL, TIMP2, STK36, EIF3CL, FMC1-LUC7L2, HAMP, CMTM3, MZT2B, ITGA2, FTL, ID1, SIDT2, IHH, EMB, F2RL2, MTPN, DDX11, MDK, RHOA, KLF5, FAM156A, RPS23, TM4SF1, RFLNA, ZFTRAF1, MT1G, MST1, LAMB3, KIF1A, HPN, SCEL, PCBP2, SLC22A3, BHLHE40, SPNS1, TMEM258, RPL41, GPS2, DNAH14, HOXB5, CXCL10, SNX15, YWHAB, GSTO2, RGS11, PAQR8, MMP7, POLI, MSN, DRC8, AKT2, TMEM54, MIF, KPNA2, CTSZ, S100A10, BCL10, SIX5, SYCN, MTUS1, GPHRA, TOP3B, ASF1B, GOLGA8B, NDUFA10, REEP3, CD55, SLC45A3, FSCN1, CMC1, HEXD, SSR4, HSF4, ANKRD36B, JMJD7-PLA2G4B, ATP6AP2, CTSK, KRT17, ADAMTS12, MT-CO2, C4A, PRSS1, COL8A2, TEPSIN, ELK3, MMP28, C4B, GJA1, CLPS, RPL15, LENG8, SLC43A1, DPEP1, LAMP5, GDF10, GDPD5, GREM1, POMC, CFAP91, SULF1, FAHD2A, TMEM134, BCAT2, EIF3C, HNRNPH1, PFN1, CEACAM5, MISP, PSMA6, CTSE, CARD11, CCZ1, NOMO2, SDC1, FBXO9, ZG16B, GPT2, TAGLN2, LY6D, DERL2, GTF2I, CD93, CENPT, TNFRSF21, ZNF98, SPARC, ATP4A, TMT1B, AMIGO2, DNASE1, SOCS3, CSAD, PNPLA7, COL5A1, RRAS, THOC1, PGGHG, DMKN, FOXS1, MYL9, RASA4B, GAPDH, FERMT3, ERO1B, AEBP1, OAS3, B2M, ANXA1, SDC4, TRAPPC5, ACSM3, RASA4, NPHS1, CYP2C18, PIK3R2, MT1H, IFI6, SLC7A5, TK1, TRIM29, COL5A2, SELPLG, MTMR11, PDK2, GPHRB, TRPV6, CCL24, UCP2, TOR4A, RCN3, FBRSL1, SERPINB9, ZNF703, FBXO2, ZNF706, RAB24, IGFBP5, BRSK2, FOXL1, ECM1, TPRN, CTNND2, GABARAP, PRSS3, APLNR, GPX2, RBM34, NKTR, TRIM14, PTRH1, S100A4, FXYD1, CLK4, GCNT3, TYROBP, UBR4, RPL14, RBPJL, SLC2A1, SEM1, A1BG, ATOSA, HEMK1, ADHFE1, VILL, ARHGEF4, PLEKHH3, LOXL2, NDUFS7, TPST2, PGA4, DUOXA2, TMC5, COMMD3-BMI1, FKBP11, GNMT, TNC, NPIPB2, CEACAM7, PNLIP, MZT2A, ITGB2, COL4A1, LPCAT3, PRSS16, EGFL8, AGT, C2orf92, PGA3, ISY1-RAB43, GPNMB, IFI30, DUS1L, SH3BGRL3, PSMD6, GTF2IRD2B, ATF7IP2, CLK3, CEACAM6, STOM, TSPAN8, SLC31A2, DNLZ, IL2RG, NDST2, SPOCK2, MFAP5, PIGR, CD4, SHISA2, PM20D1, ITFG2, JUNB, NDUFV2, RPL39, FXYD5, SGCB, GNA15, CCL21, SARNP, SLX1A, CPA1, THBS2, AOX1, TOMM6, FAM204A, APOL1, PLIN5, CCDC198, CDH17, QPCT, HAPLN3, GUCA1C, MT-CO3, PPAN, THBS1, RPSA2, RBM39, SLC25A45, CAPN5, PSMG4, CRELD2, JPT1, NECTIN4, HLA-DRB1, CHMP4A, CTSD, ALDH1L1, UBE2V1, CCZ1B, JCHAIN, CLDN2, ADAM8, MXRA5, MMP12, ERVK3-1, CDHR5, HLA-DQA1, NES, CXCR4, TRO, ACTB, NPIPA7, CDHR2, C11orf98, PIK3IP1, PLXDC2, KLK7, NPIPA1, SCD, TRIM31, AKR1B10, HERPUD1, DMD, HLA-E, KRT19, FUCA1, SLC1A1, POF1B, COL6A2, OVCA2, KSR1, SYNE2, NDUFB1, VSIG1, CD52, PILRB, CLIC3, ALKAL2, NRP2, MEMO1, DSG2, TKT, WDR73, ECI2, POLR1D, SLPI, SLC6A6, FOXQ1, SLC16A12, PFKP, C1QC, LOX, MTA1, MAL2, ISG15, STC1, INTS6, PDHA1, PMM2, PERP, C2CD4B, IGFBP4, CDC42EP2, SFRP4, EFNB2, CXCL14, TFF1, ASPN, PDXP, TNFAIP6, CCPG1, FAM3B, CAPN9, MT-ND4, EMILIN1, RNF212, SPP1, AKR7A3, CYBB, CPB1, METTL17, KRTCAP2, RPH3AL, OLR1, KRT6B, INTS11, REG1A, FBN1, CDK3, LUC7L, MUC5AC, NPEPL1, PLA2G6, SPX, LYRM9, PRR15, DKK3, KRT7, PRSS2, NPIPA5, CENPW, ETS2, TMEM119, FCGR3A, COL17A1, PLEKHH1, CPXM1, CDK5RAP3, SRXN1, SLC6A14, IGFBP7, SPAG4, MTCP1, HLA-B, CDA, NADSYN1, ARHGAP8, PLA2G7, CLPSL1, PI3, PCDH1, PHLDA2, SPCS2, RAC2, PNLIPRP2, ANGPTL2, PRPF40B, SERINC2, SMN2, CCNL2, MTMR3, FHL2, RPL31, NME2, DPYSL2, CEL, NBDY, APOC1, NDUFA7, CRISP3, S100A6, AQP5, HLA-DRB5, CKS2, TTYH3, SFN, SLC16A10, CTRB2, SRP19, HMGA1, SMN1, H2AC6, TEN1, MUCL3, OLFM4, TTC17, DMTF1, UNC5B, TWF2, FUT3, HOMER2, ATM, COL3A1, FGFR1, CHAD, CD74, TRIM15, H4C9, SULF2, TCEA3, DDX47, MT1X, CD248, PTK6, PLA2G1B, TOMM5, NAA16, STMN2, ZNG1E, FITM1, ADAM9, CBFA2T3, RGN, TACSTD2, CAPN3, CLDN18, EPS8L3, RTRAF, SLC24A3, ARHGDIG, RCC2, LPAR5, ENO1, C18orf32, CYB5A, CDRT4, PNLIPRP1, SSR2, RBM20, MRPL14, ITIH4, CDH11, MARCO, HTRA1, CLASRP, PLAT, FPR3, GM2A, CALB2, POSTN, EPHA2, MSLN, PTTG1IP, WFDC2, RPS15A, APOL6, S100A16, PTTG1, TATDN1, KRT16, SLC38A3, LCP1, SARM1, H2AC18, KLK6, ZNG1F, PCSK7, OASL, OR2I1, ACADVL, BRI3, FGL2, TREM2, DHRS12, AGAP5, MRNIP, PDIA2, SERPINE1, PDGFRB, OGFOD2, PTGS2, PTGES, TTLL3, UQCRB, MMP11, CTSS, LYZ, CFAP68, RBM5, HMOX1, SLC16A3, NBL1, BSCL2, FNDC10, RNF186, PFDN2, NDUFA9, KCNK1, ACAD11, VCAN, TRMU, IMPA2, TREX1, USP15, ALDOB, TIMP1, NBPF8, GET4, MPPE1, PLAC8, ARL17A, PSCA, CPA4, TUBG2, EPB41L4B, LAMC2, HLA-C, COCH, AMT, BRF1, UPK3BL1, MAFB, HLA-DQB1, CRABP2, EDIL3, SLC38A5, PHYKPL, DEPTOR, AXL, CA9, FSTL1, BICDL2, S100A11, BBS1, CDK11A, PABPC4, B4GALT5, NBPF9, LGALS3BP, MARVELD1, SYBU, KRT6A, GPHA2, FN1, IGFN1, GZMA, HBEGF, LBH, VDR, CES4A, CTRL, MOXD1, CD3D, TBC1D3L, S100P, TFF3, TMEM52, CCL17, VIPR2, ZSWIM8, PLPP4, UBE2C, CD53, COX20, ALG9, ACTG1, AMY2B, BATF, AKAP12, LIPH, TCIRG1, GTF2H2, RAB32, RBM4, CAP1, BCS1L, IL32, PAK3, ZNF280D, ZNF692, RNF31, C11orf52, IGFBP3, ABHD17C, RND3, YBX3, RPL36A, PLSCR3, PLA2G4B, KLF2, IFRD1, SPCS1, LTBP2, MCOLN3, EEF1D, IGFL2, DUSP5, ANAPC5, CIDEB, RPL34, ZNG1A, GLS2, CEACAM1, CIRBP, MEIS1, PGRMC1, ABCC6, VSIG2, TMSB10, FGL1, NOSIP, BMP4, DUOX2, NME1-NME2, SRRM2, ELF4, HLA-A, SEMA7A, MARCKSL1, PNISR, PKD1, SYNE1, SLC3A1, NUSAP1, RAP1B, BHLHA15, GOLGA8A, RPL18A, COL1A2, MON2, ALB, GRB10, GPR153, GJB2, SERF1B, MT-ND5, CCDC159, CAMK2N2, INTS10, MYEOV, NCF2, TSPYL2, TCN1, COL12A1, PROCR, LETMD1, GPSM3, TBC1D2, AQP8, ACADL, UBE2T, EIF3L, NRG4, FBLN2, GSS, ASPHD2, BHLHE41, AMY2A, SERPINA3, ACAD8, VPS51, RBP1, RGL3, FRMD4A, EPHX2, HYI, RPP21, PLIN3, FNDC1, PAH, NEDD4L, STIMATE, TMEM176B, GEM, HS3ST1, CYB5D1, MRPL53, TSPAN15, VSTM2L, ABCA5, OAS1, BACE1, ZACN, HFE, DBNDD2, MMP1, LUM, COMMD3, SKAP2, HLA-DQA2, RNPC3, SH3YL1, ANKHD1-EIF4EBP3, PLAU, NACA, PARP6, PKM, SLC25A27, RABGGTB, AGR2, FARP1, CORO2A, CSDC2, IL22RA1, CERS4, KIRREL2, SGK1, NCOR2, CXCL9, RUNX1, CHMP4B, CCL18, GABRP, HM13, GATA4, FRZB, ACAT1, HPGD, SLX1B, LY86, KLHDC2, PSAT1, HK1, LCN2, CXXC1, RPL17-C18orf32, PLS1, CYBRD1, MRPL38, CCDC57, LRCH4, MMP2, SORBS2, RABGEF1, SYTL1, NQO1, SKP1, COL10A1, ARHGDIB, MAPK8IP3, B3GNT3, NPIPB3, SFTA2, RPL26, SMAD2, FAM3D, MICOS10, PADI1, TSPAN1, ZNG1B, NR5A2, MAT2A, SLC5A1, CTRC, PALLD, GRB14, MYL12B, KLHDC4, PSMC1, GRN, SDR39U1, ANTXR1, COL1A1, CNKSR3, OAS2, ANKHD1, ADIRF, MT-CO1, ACTA2, WBP1, RNASEK, TXNDC5, ICAM3, POLR2F, MDFI, LAT, NUPR1, USH1C, DKK1, HLA-DOA, EEF1G, NEIL1, NOTCH2NLA, MUC13, NRCAM, ACTR2, MKI67, COL4A2, TTYH1, COL6A3, PNMA1, DPYSL3, NAA10, IFI27, PYURF, COL8A1, PLEK2, IL13RA1, OGT, UBA5, COBLL1, CCL19, SCCPDH, INO80B, GATM, FZD7, SLC2A11, GALNT5, MGAT2, GPX1, NT5E, TMEM45B, COMTD1, KIFC3, CDR2L, MAGED4B, SACK1A, RAB26, PRNP, NPIPB4, RPL37, GPR183, BEGAIN, SLC39A5, SOX4, CAPG, GIT2, IPO4, MYOF, MKNK1, F2R, FAM13A, MGST1, RGPD6, ACAA1, TMPRSS4, FERMT1, MAT1A, DHCR24, COA1, NDUFA13, LRRC15, SLC46A1, SEMA3C, REG3A, CELA3B, NQO2, C1QB, CHKB, JUP, GPRC5A, ILK, CSTB, AQP12B, AGR3, SCLY, MAOB, CHN2, MRPS33, GCAT, LTBP1, MIB2, GP2, EVPL, CMC4, EFNA5, NOMO3, COXFA4L3, ENDOD1, SPSB3, PDCD4, ERN2, GPR137B, RPL27A, CLIC1, CALR, ECHDC2, GATD3, CLEC11A, RHBDL2, ABAT, PPP1R16A, MIA, TOP2A, PAM16, ANO1, CALCOCO1, ITGB5, PITX1, CYP51A1, CST6, COQ8A, AARSD1, EMP3, DIABLO, PLEKHO2

Column: Table_2.XLSX-Sheet1-ID
Caption: listed in Supplementary Table 1. Among all DEGs, 229 were immune-related genes (Figure 1A; **Supplementary Table 2**)  Two hundred and twenty-nine differentially expressed immune-related genes in pancreatic cancer  Click here for additional data file
Genes (157): MDK, CARD11, CD4, NCOR2, RHOA, PDIA2, S100A6, HLA-B, MMP12, AZGP1, PROCR, CMTM3, TYROBP, S100A14, IRF9, PTAFR, INHBA, MET, MIF, GPHA2, CMTM6, CCL24, WFDC2, IL1RN, BMP4, PLAU, SPP1, MARCO, FAM3B, HLA-A, EDNRA, DUOX2, PI3, SEMA3C, C5, SHC2, LTBP1, HFE, S100A16, S100P, NRP2, PLAUR, LCN2, STC1, ILK, HLA-DRB5, CRABP2, CCL20, TNC, ITGB2, GREM1, HLA-DRB1, HAMP, CTSE, HLA-DOA, CCL19, CYBB, ACTG1, MMP9, AREG, NR5A2, CLEC11A, CXCL16, CCL14, TMSB10, LIF, BCL10, RBP1, GRN, SDC4, PPARG, SEMA7A, FCGR3A, LTBP2, AKT2, CTSS, HBEGF, OASL, CD79A, SOCS3, HLA-DPA1, PSMC1, B2M, LTB, PTGS2, S100A10, CD14, IL32, HLA-DQB1, ANGPTL2, FGFR1, CALR, IL2RG, HLA-E, VIPR2, BST2, EGF, AHNAK, GDF10, SLPI, SDC1, OAS1, FAM3D, VDR, MUC5AC, CCL5, SERPINA3, CXCL14, AGT, CD3D, CCL18, LYZ, PDGFRB, HLA-DRA, HMOX1, CXCL12, PSMD6, SCTR, CCL17, CD74, PAK3, TNFRSF1B, ALB, HLA-DQA2, CXCL5, DMBT1, S100A11, S100A2, CCL21, APOBEC3C, PIK3R2, NRG4, HLA-C, LAT, TNFRSF21, CXCL10, REG1A, DKK1, CXCL9, APLNR, HLA-DPB1, POMC, IL22RA1, TMSB4X, TNFRSF11B, MIA, F2R, ISG15, IFI30, HLA-DQA1, OLR1, THBS1, RAC2, SYTL1, CXCR4, IL13RA1, REG3G

Column: fmed-08-649326.nxml--ID
Caption: in Supplementary Table 1. Among all DEGs, 229 were immune-related genes (Figure 1A; Supplementary **Table 2**)  Multivariate cox regression analysis for 21 candidate genes in pancreatic cancerB2MPI3CXCL9TMSB10LCN2S100A16OASLPTGS2OAS1LTBP1PLAURAGTAREGCMTM6HBEGFSPP1IL22RA1METNRP2SDC4PAK3
Genes (21): NRP2, LCN2, CMTM6, OAS1, IL22RA1, PLAUR, AGT, SDC4, LTBP1, MET, AREG, S100A16, TMSB10, HBEGF, CXCL9, PAK3, B2M, SPP1, PTGS2, PI3, OASL
